Paper: PMC5383347
Source: Rummagene, which extracts columns of genes from supplementary tables. Genes are given as human symbols even where the study used another organism, and not in the table's order.

Column: pcbi.1005449.s011.xlsx-Liver_cancer-Gene
Caption: The measurement matrix of combinatorial recurrence.(XLSX)  Click here for additional data file
Genes (1741): HLA-DRB5, BABAM2, PHF11, ATP5F1C, TMEM186, TAMALIN, ROMO1, SP110, FLT3, UBAP2L, ABT1, SERPINA1, MOB4, RIT1, DST, BTBD3, PPP5C, IKZF3, ABCD3, NFKBIL1, GCAT, ULK4, NRBP1, WDR37, NCOR2, ACIN1, IGSF21, MAPK13, PITX1, TMEM147, AMPD2, LPP, OR1F1, SON, PLRG1, ANXA7, SCFD1, SEPTIN9, ARHGEF3, GMPPA, ASPHD1, PTPRF, EXOC6B, CEP170B, CHN2, PKP4, PTH1R, DACT2, CGREF1, BTRC, TGFBI, RABGGTA, ODF2, DAG1, KHDC4, RNFT1, FNDC3A, KIF2C, CEP250, CHRD, HAUS4, REV1, MUS81, SCPEP1, PAX7, MTG2, MXD1, NKD1, ADORA3, OTUD3, MCM7, FKBP8, ARMC9, PAX2, SCAND3, SEPTIN8, CALR3, CUL7, APEH, HYAL3, BLTP1, IL7R, NR2F1, NFIA, ARL6IP6, DUSP15, SALL4, ALPK2, SAC3D1, NDUFS1, ONECUT1, SORL1, CDC73, RPN1, HMOX1, HLA-DQB2, RSPRY1, AARSD1, ZPR1, H3C10, MYBL1, IGF2BP3, ACOX2, FFAR2, TRIB1, KRIT1, SEC63, ANG, DAP3, EXOC6, DHCR24, GABARAPL2, LPCAT3, STK40, FANCC, RPL13A, DPF2, PCK2, PDE9A, SERGEF, THUMPD3, UBE2V1, HLA-DOA, CCDC66, CHPF, EPAS1, VSX1, TRIM25, XBP1, ARFGAP2, HYAL1, SPTBN1, PON3, FOXN4, TMEM150A, H2AC6, INF2, MMP20, CARD11, CDC42EP1, MGST1, VXN, DGCR8, EPHX2, PKD2L1, U2AF1L4, AKR1A1, SRCAP, MKLN1, PHLDB2, PFDN1, CFAP251, PRMT5, PIGV, EPHX1, PIEZO2, PAIP1, H4C2, BRPF3, FBXO9, MAGI1, CTSA, CDKN1A, ALDH4A1, RAD50, EXOC7, ACTR1A, RANBP10, IPCEF1, SUOX, OSER1, TNFAIP2, NDRG1, ACBD3, TRIM24, FRMD3, IST1, TMEM134, SOCS1, SLC25A48, GPR107, DNAH17, THOC5, RREB1, STAG3, SEPHS2, DOCK4, DOT1L, VWF, JAG1, RAD9A, ERGIC3, USP19, SMC4, BMF, KLB, SCAMP3, SLC3A2, IFFO1, RPL31, PTTG1IP, VIM, IDH1, KAT5, RBCK1, ALKBH6, FBXW5, ZNF189, RNF123, SNX32, FBLIM1, VCP, THBS1, URB1, SNRK, FILIP1L, PFKFB2, LSAMP, SESN1, RGL2, BTN3A2, ELMO2, LRPPRC, XRCC4, PPP1R21, HSPE1, VWA7, SF3B2, HDAC4, KIF1B, MANBAL, CHI3L2, TOX3, MMP14, MIIP, PDXK, ARMCX6, MGAT4A, SPG11, GNA12, EHBP1, HLA-DPB1, BANF1, LTO1, MTRR, ZNF772, FGGY, CROCC, MLLT10, MAPRE2, TBC1D14, CCDC121, MCM5, MLLT6, GNB3, TRAPPC6B, LIAS, IFRD2, TRIM54, ACSS1, FADS1, MAST2, GDPD5, LDAH, OVOL2, CCNJ, SLC17A9, TTLL9, MTX1, TBC1D1, WDR53, PTCH1, TP53INP2, MLXIPL, MFF, QRICH1, ANAPC5, MAD2L2, YIPF4, NR4A1, SATB2, FUZ, APBB2, ABHD4, DKK3, PAPPA, SYS1, ELF3, TFB1M, RSRC2, ZNF331, ALS2CL, EGLN3, FURIN, ERLIN1, SLC35D4, SEC23A, TBC1D30, ENO1, IL40, CREBRF, FANCG, ITGA6, SHQ1, PCNX3, ASB4, PLS1, ABCC12, KMT2C, SENP5, PRPF40A, CPSF4L, PIGU, SLC25A45, CSNK2A1, ROBO1, PROZ, HLA-DMA, EML4, NFYC, HNRNPA2B1, CRTC2, ST6GAL1, YWHAB, HLA-DMB, CENPL, MRFAP1, IL17RC, TRIM45, ERICH6, FKBP10, TAF8, MBNL2, UBE3C, SCD, TIMP3, DENND5B, CEP41, MRPL38, ILF2, ABCC10, TFPI, NAIF1, SLC9A8, KIAA2013, FBXL8, TTC23, DYNC1I2, RUMY1, NABP2, ENPP3, H1-3, OPA3, MCFD2, KRT80, AP4M1, PYGM, TRIM26, TNFSF4, FSD1L, FST, CLK3, TRAPPC14, MAP1LC3B, RNF103, TMEM63A, SNRNP27, FAM110A, SCN5A, AACS, ATF2, LYZL2, CXCL12, SPATA2, CYTH1, MFN2, NCOA5, CRY2, RAP1GAP, LECT2, EIF4A2, CHLSN, LEMD2, YIF1A, ZDHHC14, HLF, MORN2, TRIM46, RAB2B, PCYT2, KCNC4, NPRL2, CRACD, TKT, SLC35A5, HOXB3, GPR162, H4C8, SFXN5, TRIT1, GEMIN2, RNF114, NCOA4, PPARG, UQCRQ, NECAP2, ZCCHC8, MACF1, MED23, CUX1, MYO3A, SLC35E1, HEMK1, SNTB1, EHBP1L1, GADD45A, TTC21A, TBC1D22B, PTGES2, DDR1, MSRB2, PLXND1, CHD2, ETV5, STEAP2, ARMH1, SNPH, ANAPC1, CLU, ARMCX4, SACK1F, PPP1R10, DCTD, H2AC13, EIF2B4, MAST4, EPDR1, ZNF367, METTL6, FLNB, RNF19A, H3C1, CCT3, PXK, HPN, SH2B2, COPS6, CCL20, H2BC3, PPP4R4, NFKB1, OSMR, PYGO2, ALDH1L1, GBA2, ARL2, BTN1A1, NEMF, SLC35A4, AOX1, BCL6, KIF12, RFC5, ETV4, LARP4, H2BC12, SLC23A3, SLC4A11, H2BC11, SUFU, FGFR2, SCN1A, MYO10, MAPRE3, ITGA2, RAD51B, GUCD1, SPTLC3, SDC2, STAT5B, H4C4, MAP1LC3A, DHX37, ID3, EIF3D, DCAF11, GNL1, SLC17A3, HLA-DQB1, ZNF429, CBX2, CDCA3, KALRN, MAPKAPK3, SDC4, SPECC1L, SOX9, EFEMP2, CNPY3, DHX35, CHD6, SEMA4G, MACO1, SLC25A33, IQGAP1, ARHGAP33, DMWD, ATP7B, NUGGC, CREB3L2, TGIF1, TBX3, ARMC3, ALAD, RPGRIP1, OTOA, RNF168, RANBP2, IL4R, C3orf70, GPHRA, RALY, KNL1, SORBS2, S100A5, NUP160, FNDC3B, NOP56, H2BC9, PLEKHA2, CDCA7, VKORC1, PABPC1L, SPR, SLC31A1, APOO, NHSL1, PDLIM3, MIX23, H2AC4, CTBP2, N4BP2L2, POLR2F, MRPS33, RNF38, ANGPTL1, RAPGEF5, GSPT1, RAPGEFL1, CXXC5, VMP1, B4GALT1, UNC50, PHC3, ASB1, EIF3F, JAK1, NEU2, MANF, RO60, ATP7A, BTN3A3, PPP1CB, FARSA, TACC1, YWHAZ, TRAPPC4, UBC, DBNDD2, NPIPA2, ETHE1, RASSF6, HCN3, ZDHHC12, TRAPPC9, ATF7, HOXA10, CHCHD4, COCH, PRR14, FTH1, QDPR, SLC19A1, DDX41, GPN2, SLC30A5, SLC22A23, GDAP1L1, FBLN7, CDS2, CTNNA2, SLTM, PPARGC1A, SCARB1, SVOPL, DMRT3, FOXK2, ST3GAL1, RGS3, POLR3E, ANKZF1, CDKL1, UGT3A2, CYP20A1, UNK, CIDEB, SIK3, LAMB1, TBX4, APP, CFAP144, CBFA2T2, MRPL2, SMARCE1, AZGP1, SCN9A, ATP6V1C2, PBXIP1, BCL2L1, CDC14B, TMEM184B, VPS13D, DIXDC1, PHACTR2, STK16, KYAT1, TNS3, H3C7, CACNA2D4, MEMO1, ATP5MF, ENTREP3, ELAPOR1, PABPC1, WDR48, FERRY3, HES6, CFL1, ACADSB, PKIG, PUM2, TNS1, H6PD, MEI1, GZF1, H1-2, EDF1, ZNF280B, RAB5IF, CRAT, HSD3B7, IRF2, DENND4B, TEAD1, COL27A1, CAMK2G, TNPO1, SPATA20, H3C8, SULF2, DDX39B, MYL3, ARID5B, LRRFIP1, SNORC, DHX34, KANSL1L, ASH2L, RIOX2, FTO, EZH2, HOXA4, ZER1, APTX, SLC39A1, GRB14, SLC25A12, NOL4L, GLIS3, CLTC, CASZ1, PAX3, SAT1, EPB41L2, SETD5, CTDSP1, PPP1CA, CEACAM21, TMEM17, CACNB4, DALRD3, FCHO2, ITPR2, NAPB, FOXN3, GMPR2, DPY19L3, PSD, GPRC5C, ZNF516, HLA-F, FEZ2, OPHN1, HNF4A, NUP188, NKX2-1, CRYBG2, FOXRED2, FBXO43, H3C3, NDUFB8, GPATCH3, USP37, EVC, CMTM5, PIKFYVE, IGDCC3, CDCA5, RASSF7, EIF1AD, PDGFRB, BCS1L, CYSTM1, DOK4, GTF2H4, MROH8, PLEKHG2, SWI5, CTSB, PEDS1, KRTAP2-4, ABCA4, HSF4, ERCC4, TCF7, PDE4D, TMEM63B, NFAT5, SETDB1, CELSR1, WBP2, ZNF43, C17orf58, CUL9, TRAK1, MED30, PSMB3, CYP3A5, HEATR5A, PHB2, SNX10, ZDHHC7, SRC, CTNND1, KPNA1, NGEF, SYNPR, SLC22A7, PSMB9, MLF2, LRCH1, SELENOP, ZNF740, RNF212B, TMEM82, ANP32E, CNOT11, ACP1, CHKA, VIL1, H2AC21, NUDCD2, COPS7A, HIRIP3, HK2, HNRNPH1, RPS6KB2, RMI2, HYOU1, MAP2K7, FYB2, PKDCC, PRKAA2, GNAI2, ANKRD40, ZNF608, PCIF1, TSNARE1, KCNIP2, GAL3ST1, FBXO6, GPSM1, LMX1A, DUSP16, HAAO, HMGCR, STAT3, YY1AP1, HSF2BP, NOSTRIN, CEBPG, C19orf44, ADAM15, PRR3, DPP6, KHK, DNAJB6, FXR1, SOX5, ATP1A1, CHST15, PDIA5, PPM1H, ATG13, SPATS2L, DENND2B, APOL1, ZRANB1, TJAP1, TAF2, SKAP2, LYRM4, NIBAN2, VPS37B, SKP1, SLC35B2, AKAP1, C11orf52, STARD3, AOAH, PAQR8, SLC44A3, TLE1, TM7SF2, IRF1, H2AC12, NDUFV1, CDYL, ITCH, HLA-A, TMEM141, DCUN1D4, GPAM, FAM193B, SORT1, LYRM1, CDK2AP2, FRMD4B, LARGE1, EMC2, PCK1, FLOT1, AKT1S1, PLK3, DLG4, ZDHHC17, IRF2BP1, MIA2, CEACAM3, PMM2, SIRAL1, HOXB6, DHRS4L2, NECAB3, RB1, DIDO1, MTSS1, ALDH3A2, ZNF852, H1-4, ATP13A4, DRP2, TXNRD1, AGBL3, MYO7B, NR2F2, MICAL3, SREK1, WDR62, HLA-C, LMNA, MAN1B1, FAM162A, SYMPK, AKAP9, RARG, MPV17, ANTXR1, CPSF7, GPX3, KLF6, PARP12, CTNNB1, ABCF1, SAP30L, TMEM177, WDFY1, PON2, SH3BP4, PPP2R1A, MRPL14, RPS18, PRPH, WFS1, PTCHD4, CRYGN, PTPA, POLN, RNF213, RPE, RRM2, RELA, ZNF384, NATD1, ARHGAP29, ERCC6L2, OSCP1, IFT122, THAP8, AMT, TRIM33, ANKRD28, ELN, L2HGDH, LTA, DRAM2, SMUG1, STC2, H2BC13, PIM1, MDM2, TFEB, INSIG2, POLG, MAP3K3, TMC2, TNIP1, XPNPEP1, SLC11A1, PLCL1, AFG2B, FAXDC2, GFI1, CP, WEE1, CCDC57, VEGFA, TULP4, NFS1, HDAC7, EIF3H, HIF1A, COQ4, OSBPL2, CYP24A1, CD59, MRPL43, MINDY3, RNF14, DACT3, ACOT8, ASAH1, APH1A, S100A4, NOP2, ZFAND2B, SHISA9, TMOD4, SLC35F5, CABLES2, INPP5A, ARAP1, CREM, JAKMIP1, CLIP1, ETV2, INHA, DPAGT1, HLA-DRB1, ZSWIM3, WWTR1, GSDMB, SMCO4, ZFHX3, XPO1, OPA1, ZNF682, ACSS2, PARP2, RSPH14, ZFPL1, MST1, NEDD9, ECE1, HOXB9, UQCC1, S100A1, SYTL3, TRMT2A, IGF2BP1, RANBP1, KLHL35, YPEL2, DISC1, BRMS1, MYBPC1, ANXA11, FZD5, CCNT2, CHD1L, ADAR, CALM2, PSMB5, CADM1, SEMA4B, DENND2D, CTNNA1, SDCBP2, NAALADL1, KMT2A, KANSL3, UBE2F, TSG101, PSMB8, L3MBTL4, MRPL11, UBR4, EIF2A, MYL6B, EPS15L1, KRTAP4-7, PDPK1, ADGRF1, PICK1, GTF2F1, MDP1, LGALS2, SEC16B, BTN2A2, PLOD2, REEP2, HOGA1, PSD4, ZNF419, SHROOM1, SH3BP2, GTF3C3, CCNH, GABRA3, PLCD1, BTN3A1, PGPEP1, CNOT10, MYLK, POU2F2, CMTM1, BBIP1, MAP2K5, DMKN, CD101, DIS3L, H2AC8, FAM20A, ORMDL3, SREBF1, TMCC1, KCNJ12, AHCY, TRA2B, DCST1, CHMP4A, GNAT1, TRAIP, TTLL6, MUC1, SLC4A9, ZC3H7A, MPC1, UBE2C, DLC1, CCDC88A, PRKAG2, ZNF3, NKX2-8, ABLIM1, POLA2, IWS1, GPR42, GTF3C2, ANKRD17, TUBB, PGAP3, UPP2, POFUT4, BCAR3, SOX13, HMGA2, SIPA1, LLGL2, SLC39A5, TANGO2, SNX21, CAPN1, CIB4, RAB4A, HAMP, KLHL14, TBC1D13, ARHGAP12, SMAD7, PTPN4, TMBIM1, PAXX, KDM2A, PRMT7, RPS6KB1, CRCP, TEKT5, LSM14B, KIAA0513, TBC1D8, APBB3, PLEKHH2, MASP1, H4C6, THADA, MRPS21, H2BC14, APLP2, STK36, PTRH2, NOVA1, NGDN, VAMP2, SELENOI, RPUSD4, KRTAP1-5, UCK2, SLC66A3, SORBS1, BRCA1, NBL1, PPM1D, CAMKV, ZSWIM1, RPS29, MYBPHL, HOXA3, MVP, SLMAP, ACACB, PTPRM, HINT1, RAC3, IQGAP2, ANKRD30BL, DPM2, ATG14, HSD17B12, H2AC11, DPM1, TOMM20, GABRE, PROSER3, TRIO, VAV3, TBC1D2B, SGCE, BRD2, TNIK, HYAL2, ZNF184, ACSM1, MIER3, SEMA5B, THNSL2, DCTN1, LTBP3, MATN3, P4HA1, SLC11A2, POC1B, SCLY, NRL, GMCL1, CDKAL1, CDK12, NRCAM, DUS2, DNAJB5, EMC1, SERPINB9, DAPK1, ZSCAN2, FES, PTK7, ITPKA, TBC1D10B, FANCD2, ZEB2, FBRS, EGFR, ZDHHC3, RETREG2, CSNK2B, TTC7A, DOLPP1, GGPS1, SH2D7, DHRS3, STRC, CCT8, OTX1, OBSL1, GSTA1, SFI1, ACTN4, MAPT, IFT74, GRIN2A, HOMEZ, PIGX, MTHFR, RBFOX2, SP140, HNF1B, RETREG3, AKTIP, HMGCL, C22orf23, PLCB1, HLA-DPA1, EFTUD2, TOX4, MTUS2, RTN4IP1, SPATA31H1, CARD10, NUDCD3, GPATCH4, IFT88, EPN3, PHF1, RARS2, RETSAT, PGM3, VARS2, PPP2CB, TBC1D22A, RAD51, EVA1A, PLEKHA1, DOK6, GSE1, CRYGS, EPB41L1, SNAI1, REPIN1, CSNK1E, MEF2A, DSC3, PCBP1, ZNF655, CNNM1, C1GALT1, S100A13, TPM3, BHLHA15, MATR3, RASGEF1A, ESRRG, H2AC7, CERS2, RHOF, ZHX2, AOC2, CYB561D2, GRB2, SLC7A6OS, PSIP1, FDPS, BCL11B, CCNL1, PHGDH, NLRC5, RACK1, MTERF2, CD53, MAP3K13, VILL, TRIM2, FKBP3, PCGF5, DPP4, GPBAR1, KLC4, RRAS2, CTSW, IGFLR1, ATXN1, ERBB2, APOB, ELP2, GRAMD4, PRP4K, ERRFI1, KLHL5, GRAMD1A, CDX2, FN1, TCEA2, ASXL1, MTHFD2, YWHAQ, H4C1, NPAS2, TUBA4A, CCHCR1, FCHSD1, DMAC2L, PTPN22, FITM2, CPNE1, PODXL, ZMYND8, COMMD3, EIF3CL, MIPOL1, PLD1, DGKG, ACSF2, NIN, ANPEP, HENMT1, HNRNPLL, RBPMS, CDHR5, MAP4, AMZ2, KATNAL1, RBM39, HOXB7, PSMF1, SLC23A2, KCNA2, H2AC20, STARD10, H3C4, DDX46, ATRIP, HSPD1, KMT5B, CTCF, PSMG4, ATP1B1, SNX5, COPS7B, RBM15, INTS8, TTC6, EFS, CAD, ADGRG6, PRCC, KLHDC10, EFNA1, TBL1XR1, INTS3, ZIM2, DYNLRB1, AOPEP, RASSF2, PPP2R5D, THEM6, SYNJ2, F7, MAPK14, VPS54, COL16A1, PTPRK, H2AC14, GRK6, SPTBN2, SLC23A1, CLMN, PREB, C11orf86, TBCB, MTBP, TTLL4, POFUT1, NAAA, PRPF3, AAMP, HTT, UTRN, RALGAPB, KDM2B, ST6GALNAC6, PYCR1, FAS, MECR, ADGRF3, PLEKHM3, KREMEN1, TMEM198, AAR2, RAB35, PEX6, ZNF706, ARPC2, DUSP3, TTK, STRN, ATG9A, A2M, ADGRB2, WNK2, RCN2, SLC19A3, EFNA3, DPP8, FOXQ1, STAU1, TMEM237, ISG20L2, DNPH1, IPO7, CCDC24, ERGIC1, MAP2K3, EHD1, CYP3A4, EXD1, ARHGEF2, CATIP, BRD8, IMP4, MICAL2, DHRS2, AGBL5, SLC7A8, GALE, SDHAF2, GLS2, ZNF385B, COMMD6, ERBB3, IQGAP3, LETM2, ZNF782, SPAG4, NFE2L2, RNF32, ITPR1, MRTFA, SMG1, FIBP, FRMD8, ISL2, LEFTY2, NDRG2, ACP6, CUTA, KCTD20, MRPS18B, ZBTB37, HIPK1, UCKL1, ENPP1, PLEKHB1, TLE6, PITRM1, LRRC36, SLC43A1, C3orf18, ASIC3, TRIM27, CORO1B, ORM1, SHC3, HES4, RNF10, ATPSCKMT, PFKP, ABCB6, FOXA2, EWSR1, SNAPC1, SLC5A6, H2BC18, PCDH1, STX16, ST14, ATAT1, FKBP5, INTS2, RBM47, ARID1B, ANGPTL8, UBA3, EIF4G3, BAG6, SLC2A8, COBLL1, RPN2, LUZP1, NDUFV2, TMCO4, SF3B1, DNAJA4, RAB3IL1, NOX3, TUBA8, CSE1L, ASCC2, SVBP, NIFK, SPOUT1, SHC1, HS3ST5, MMP17, PRDM16, ACSL3, NEK2, ITGA1, ANAPC11, DCAF12, PISD, ARL4D, SRCIN1, ANO2, RELN, SECISBP2, NEK6, NAV2, FOXP1, CTNNBL1, FLAD1, EPS8L2, PDE4C, GNAS, L3MBTL1, NRG2, KRT15, BAG1, EPOP, SEC24A, AKR1E2, FBXO45, GPANK1, MICA, HDAC3, GALR3, MIP, NCK1, RPL9, RUSC1, SLC16A6, DOLK, H3C2, BOLA1, RASGRP2, SKOR1, HOXB4, SCGN, PACS1, TSPAN6, ATRAID, TBC1D20, HFE, PRICKLE4, KIAA0319, DDX5, PNPLA6, GGT7, RAPGEF4, CELA3A, LASP1, MTFP1, WDR19, HLA-DOB, UBE2Q1, STARD13, LRRC2, PRDM10, ABCA7, PELI3, MMP9, MMAB, H2AC15, MYO5C, RIPOR1, PPM1N, ITGAV, GMDS, HLA-DQA1, FZD6, RNF40, OSBPL10, TGFBR3, FASTK, PTP4A1, ZNF789, SLC25A25, AIP, MRPS27, SYNGAP1, ARHGAP5, HEG1, SLC38A9, ADD3, MIDEAS, ACTA2, STXBP6, OLA1, ETS2, AUH, MEN1, LRRC75B, RIBC2, LCN12, PFN2, BTBD1, NSMCE4A, CYP3A43, SF1, CHTOP, DTD2, CEP57, AGPS, POU2F1, MYH9, FBXL15, NOL11, FAU, PNKD, ATF7IP2, COL9A3, ELP3, MACROH2A1, MAP4K4, GRHL1, E4F1, RPL21, DMC1, RNF25, F5, SLC6A4, KCNRG, COPS5, TMEM106A, SLC25A44, BDH1, THBS3, MFAP3L, SLC50A1, CELSR3, SRPK1, CDHR3, DENND5A, MAN2B1, KMT5C, PRKRA, RELB, BCKDHA, STRN4, POR, AIG1, RRBP1, LZTS2, SPTSSA, ZMYND10, ALDH7A1, MTUS1, KIFC3, GLIS2, POGLUT1, POLE4, METAP1D, CLCN6, ADHFE1, IGSF8, HS1BP3, H2BC21, THRA, LRRC8D, SRRM3, SNF8, CEP112, IP6K2, DRAP1, H4C5, ZNF219, CHRNA2, CEBPB, NCOA7, ZSCAN23, CPEB4, SAMHD1, FRS3, BCAS3, CACNA1D, SERPINA3, HDAC1, MTHFD1L, CSNK1D, MVB12B, NBR1, H2BC5, TCF7L2, SEC62, TEX261, MAP3K11, AGAP1, RAI14, VTI1A, FXYD1, HIF3A, KRT8, TMEM196, PHYHIPL, TSC22D1, HOXB8, ZNRD2, ZSCAN12, STIM1, TM9SF4, ARHGAP21, TPM1, IL1R1, GCH1, PTGIS, SLC38A6, TM9SF1, ZSCAN31, PRMT1, SPEF2, HMBS, USP9X, PTPN1
